Gene lists read by software from the paper's tables and supplementary files (Rummagene). Names were converted to human gene symbols, whatever the organism studied; row order is not kept.

Genes (6): CDK7, IL1B, IL6, ITK, JAK1, TKT
Column: 13046_2021_Article_2148.nxml--Target
Caption: of CRS. As the only FDA-approved and first-line agent for severe or life-threatening CRS [14**3**]  Summary of potential anticytokine agents for CAR-T associated CRS and/or ICANSIL-6IL-1GM-CSFJAK1/2JAK1TKITKCatecholamineTNF-αmRNA 3′-endCDK7

Paper: PMC8600921
